Paper: PMC5622461
Gene lists read by software from the paper's tables and supplementary files (Rummagene). Names were converted to human gene symbols, whatever the organism studied; row order is not kept.

Column: 12913_2017_2632_MOESM1_ESM.docx-1-S1
Caption: of science. The search included language (English only) and date restrictions (2005 – June 20**1**)  Search strategies. (DOCX 31 kb)
Genes (16): RPS13, RPS15, RPS16, RPS17, RPS18, RPS19, RPS20, RPS21, RPS23, RPS24, RPS25, RPS26, RPS27, RPS28, RPS29, RPS5
